Paper: PMC13619160
Gene lists read by software from the paper's tables and supplementary files (Rummagene). Names were converted to human gene symbols, whatever the organism studied; row order is not kept.

Column: v1.xml-Table_1-Gene
Genes (19): ACTB ASAH1 CCL2 CERS1 CERS2 CERS5 CERS6 DEGS2 GAPDH HPRT1 ICAM1 IL6 SGMS1 SGMS2 SMPD1 SMPD2 SPHK1 SPHK2 SPTLC2
